Paper: PMC7522247
Gene lists read by software from the paper's tables and supplementary files (Rummagene). Names were converted to human gene symbols, whatever the organism studied; row order is not kept.

Column: 41598_2020_71168_MOESM1_ESM.xlsx-S1-Unnamed_1
Caption: hotspot sites associated with altered expression of 379 nearby genes (Fig. 2, Supplementary Tables **S1**)  Supplementary Tables
Genes (350): PABPC1, GPNMB, MSN, DOP1A, NKTR, FOXA1, MAP2, EIF3E, FARP1, S100A11, CCNE1, AHCYL2, IL18BP, AKIRIN2, NUCKS1, GLB1, UBE2N, MEST, MPP7, ABLIM1, TOP1, PORCN, KIAA1549, TMEM106C, NUDT3, H2AC21, BRWD3, ALS2, ELF3, TMEM106A, SS18, CGGBP1, EXOSC5, RAP1GDS1, CCDC18, TMPRSS2, RNF139, ARID2, SMAP1, HSPA9, PRPF3, MTREX, MTHFD2L, MYC, ARHGEF38, PBLD, EXOSC8, HLA-DRB1, AKAP11, TCIM, EML4, NDRG1, DRAP1, CCDC117, NSMCE2, GTF2F2, BMPR2, ZBTB41, ZNF503, ROBO1, DLX1, TAS2R14, KLHDC10, TBC1D4, PDK1, OSBPL10, ZNF292, TTC12, FBXL3, KIAA1586, NXPE4, MED20, SPIN4, ASL, TCF12, ELOVL5, POLD4, FANCD2, BCKDHA, UBE2H, CASP2, DUSP16, HIVEP2, UBR5, DR1, CHD1, CXXC5, SQLE, UTP25, SEMA3C, BCL9L, ETV1, RPS18, RNF19A, BOLA1, NUP210, IPO9, CDS1, CNBP, SIRT1, PLD3, CDH10, LCLAT1, AIMP1, NCOA2, STAT6, HUWE1, YPEL5, MTSS1, TSTD1, RARS2, POTEE, BAZ2A, KMT2C, PTPRD, KDR, SNCA, APOA2, SLC20A2, TRA2B, AGK, HLA-DQA1, GMNN, MIPOL1, AXL, RANBP2, CDK4, SEMA3E, TMEM178B, TNPO3, KDM6B, ADAM9, CBLB, UBE2D2, NDUFB9, CYP2C9, ARHGAP6, RAP2B, B3GAT3, RBM26, BANF1, DCTN1, TCTA, TLL1, MAP1B, KTN1, IRF6, ANP32E, ZNF708, APOC1, BCL9, ANKRD28, MEMO1, POTEJ, IL6ST, FAM117B, PAPPA2, ZNF738, RWDD2A, NFE2L3, HECTD4, NDUFAF3, MRPL3, REV3L, PLEKHA5, DYNC1LI1, WDR13, CS, TSC22D1, CADPS, KAT6A, MSRB2, QRICH1, UQCRQ, HSPA4, YWHAZ, TTC6, KDM6A, APLNR, MYO1B, TP53, RB1CC1, MUC13, TGFBR2, MALT1, KRTCAP3, EVI5, TPR, DOCK7, PTPRB, STAT3, DNAJC14, HIBCH, UCHL3, CGN, RAD21, RAD50, CD84, CISD2, PALM2AKAP2, SRSF5, UTP20, SMAD4, RPS10, JAK1, PPP2R5A, BRD2, CLCN3, TCP1, SUPT20H, CDC73, VAT1, GPHN, PHACTR2, CCND1, CMTM7, SLC39A9, INTS10, KMT2A, TMEM167A, ASB8, GPX1, ABI2, TRAK1, ZNF37A, AR, CTNNA1, HOXA9, PRKAA1, LCP1, RAB10, CASP8, SH3BGRL, TMA16, RPL27, EDA2R, KIF5B, SATB2, ARID4A, EHHADH, NUDT9, YTHDC1, VPS26A, OBI1, KNSTRN, PDS5B, RCOR3, COL3A1, TOM1L2, SLC22A3, SLC44A5, PRRC1, PALB2, SLC27A2, TYW2, FAM135A, ETV4, NFE2L2, PTEN, TMEM65, MCCC1, SIL1, VHL, MINPP1, MRPL11, ATAD1, DAAM1, JKAMP, RRAGA, EIF2B4, TAP1, APOE, MKLN1, ANKRD46, CCDC6, RB1, NACA, EXD2, CNTNAP2, HLA-F, RPS12, PTPRK, PDIA3, ASCC3, AFF4, ZIC2, ZC2HC1A, OXR1, AMER1, APOC2, MRPL18, SLC29A2, MACROH2A1, PSMA3, ACTR10, SH2D4A, CDKN1B, SFRP4, GABBR1, MRPL24, ERG, LRIG3, DENND1B, COMMD6, ADH5, C1orf52, CHCHD7, CNOT10, IFTAP, NCKAP1, RNGTT, WAC, ATP1B1, PCDHB13, USP4, DUT, GDF9, RAPH1, PTCH1, RPAP2, MAX, COX17, RPAP3, TM2D2, CLASP2, SEC24D, DHX29, MAP3K1, DDX47, ERCC4, SLC48A1, ERLIN2, ATG4A, EPHA3, IPO11, RPS10-NUDT3, SDE2, ZNF493, DCUN1D1, ZBTB39, NUS1, TSPAN18, GID4, DSCC1, NAV1, DCAF5, USP11, RBBP5, HLA-DQB1, PDSS2

Column: 41598_2020_71168_MOESM1_ESM.xlsx-S2-Unnamed_6
Caption: hotspot sites associated with altered expression of 379 nearby genes (Fig. 2, Supplementary Tables **S1**)  Supplementary Tables
Genes (221): TCF12, MPP7, KAT6A, MINPP1, DSCC1, COMMD6, ERG, BCL9L, RNGTT, VPS26A, TSC22D1, EPHA3, MYC, WAC, ASCC3, EVI5, CD84, MRPL18, PTPRK, SEC24D, TM2D2, CASP2, IL18BP, CISD2, TPR, ABLIM1, CCDC117, DENND1B, NFE2L2, ARHGEF38, PALB2, SS18, RAP2B, TAS2R14, CCDC6, MAP1B, RAD21, NUCKS1, ARHGAP6, DNAJC14, PBLD, CNTNAP2, GTF2F2, MTHFD2L, NCKAP1, YPEL5, TSTD1, SEMA3E, ERCC4, ZBTB41, GPHN, PRKAA1, DLX1, EIF3E, HIVEP2, PORCN, OXR1, TRAK1, PTCH1, RAP1GDS1, UBE2N, PTPRD, ELOVL5, CYP2C9, FAM135A, FARP1, MRPL3, AKIRIN2, AR, ARID4A, UBR5, TRA2B, EDA2R, GLB1, CCND1, EHHADH, SIRT1, OBI1, RB1CC1, TLL1, ASL, SLC27A2, MAX, CHD1, MYO1B, CGGBP1, IPO11, NUP210, KDR, RRAGA, SMAD4, ROBO1, PLEKHA5, KTN1, POLD4, TOP1, PDIA3, PPP2R5A, ZC2HC1A, PTPRB, YTHDC1, KIAA1586, MEMO1, TMEM167A, EXD2, MEST, ATG4A, ARID2, AKAP11, CDH10, DCAF5, REV3L, TGFBR2, PAPPA2, KIF5B, MED20, GPX1, RAB10, CBLB, MCCC1, B3GAT3, CDS1, HOXA9, CCNE1, BCL9, NUS1, RBM26, CNBP, NKTR, RANBP2, OSBPL10, KDM6A, MACROH2A1, DCTN1, SFRP4, GMNN, TCIM, ZIC2, SLC44A5, MAP2, CADPS, C1orf52, APLNR, RAD50, EML4, SLC20A2, S100A11, DUT, RBBP5, COL3A1, SNCA, TTC12, KMT2A, LCLAT1, ETV4, USP11, KIAA1549, NDRG1, ASB8, HIBCH, ATP1B1, CHCHD7, AIMP1, SDE2, RPS18, PDS5B, CS, PDK1, CASP8, CLASP2, GPNMB, ERLIN2, PCDHB13, APOA2, SEMA3C, JAK1, NUDT9, MUC13, CDC73, ZNF503, PHACTR2, ZNF292, DOCK7, CLCN3, KNSTRN, RARS2, TMPRSS2, RPS12, ETV1, PDSS2, MALT1, MRPL24, NXPE4, DCUN1D1, IFTAP, ZNF37A, PLD3, NFE2L3, STAT3, RCOR3, ALS2, NCOA2, WDR13, HUWE1, RPAP2, MKLN1, COX17, ADAM9, SATB2, CGN, TMEM106C, TSPAN18, PRRC1, UTP20, SMAP1, SPIN4, ADH5, TMA16, FBXL3, MSRB2, KMT2C
